Paper: PMC3643908
Source: Rummagene, which extracts columns of genes from supplementary tables. Genes are given as human symbols even where the study used another organism, and not in the table's order.

Column: pone.0062830.pdf-1-Gene; pone.0062830.pdf-2-Molecule
Genes (12): CCL21, VCAM1, LTBR, CXCL13, CCR7, CXCR4, PRNP, CXCR5, LYVE1, TNFRSF1A, CXCL12, CCL19
